Paper: PMC8919059 (part 1 of 2)
Source: Rummagene, which extracts columns of genes from supplementary tables. Genes are given as human symbols even where the study used another organism, and not in the table's order.

Column: DataSheet_2.xlsx-sheet1-Base_excision_repair
Caption: Click here for additional data file
Genes (19): APEX1, CCNO, FEN1, LIG1, LIG3, MBD4, MPG, MUTYH, NTHL1, OGG1, PCNA, POLB, POLD1, POLD2, POLD3, POLD4, SMUG1, TDG, XRCC1

Column: DataSheet_2.xlsx-sheet1-Cell_cycle_mitotic
Caption: Click here for additional data file
Genes (206): ACTR1A, AHCTF1, AKAP9, ANAPC10, ANAPC11, ANAPC2, ANAPC4, ANAPC5, ANAPC7, BIRC5, CCND1, CDC26, CDCA8, CDK2, CDK4, CDK5RAP2, CDK6, CDK7, CDKN1A, CDKN1B, CDKN2A, CDKN2B, CDKN2C, CDKN2D, CENPA, CENPC, CENPI, CENPN, CENPP, CENPQ, CEP164, CEP192, CEP250, CEP43, CEP72, CETN2, CKS1B, CLASP1, CNTRL, CPAP, CSNK1D, CSNK1E, DBF4, DCTN1, DCTN2, DCTN3, DHFR, DNA2, DYNC1H1, DYNC1I2, DYRK1A, E2F1, E2F2, E2F3, E2F4, E2F5, ERCC6L, FBXO5, FEN1, GINS2, GMNN, HAUS2, HDAC1, HSP90AA1, INCENP, ITGB3BP, KIF20A, KIF2A, KIF2C, KNL1, LIG1, LIN37, LIN54, LIN9, MAD2L1, MAPRE1, MAX, MCM10, MCM2, MCM3, MCM4, MCM5, MCM6, MCM7, MNAT1, MYBL2, MYC, NDC80, NEDD1, NEK2, NINL, NSL1, NUDC, NUMA1, NUP107, NUP133, NUP43, ORC1, ORC2, ORC3, ORC4, ORC5, ORC6, PAFAH1B1, PCM1, PCNA, PCNT, PLK1, PLK4, PMF1, POLA1, POLA2, POLD1, POLD2, POLD3, POLD4, POLE, POLE2, PPP1CC, PPP2CA, PPP2CB, PPP2R1A, PPP2R1B, PPP2R2A, PPP2R3B, PPP2R5A, PPP2R5B, PPP2R5C, PPP2R5D, PPP2R5E, PRIM1, PRIM2, PRKACA, PRKAR2B, PSMA1, PSMA2, PSMA3, PSMA4, PSMA5, PSMA6, PSMA7, PSMA8, PSMB1, PSMB10, PSMB2, PSMB3, PSMB4, PSMB5, PSMB6, PSMB7, PSMB8, PSMB9, PSMC1, PSMC2, PSMC3, PSMC4, PSMC5, PSMC6, PSMD1, PSMD10, PSMD11, PSMD12, PSMD13, PSMD14, PSMD2, PSMD3, PSMD4, PSMD5, PSMD7, PSMD8, PSMD9, PSME1, PSME2, PSME4, RAD21, RANBP2, RANGAP1, RB1, RBBP4, RBL1, RBL2, RCC2, RFC2, RFC3, RPA4, SDCCAG8, SGO1, SGO2, SKA1, SKA2, SPC24, SPC25, SPDL1, STAG1, STAG2, TAOK1, TUBB, TUBB4A, TUBB4B, TUBG2, TUBGCP2, TUBGCP3, TUBGCP5, UBE2C, ZWILCH, ZWINT

Column: DataSheet_2.xlsx-sheet1-Extension_of_telomeres
Caption: Click here for additional data file
Genes (27): DKC1, DNA2, FEN1, LIG1, NHP2, PCNA, POLA1, POLA2, POLD1, POLD2, POLD3, POLD4, POLE, POLE2, PRIM1, PRIM2, RFC2, RFC3, RFC4, RFC5, RPA1, RPA2, RPA3, RUVBL1, RUVBL2, TERT, WRAP53

Column: DataSheet_2.xlsx-sheet1-E2F_targets
Caption: Click here for additional data file
Genes (200): AK2, ANP32E, ASF1A, ASF1B, ATAD2, AURKA, AURKB, BARD1, BIRC5, BRCA1, BRCA2, BRMS1L, BUB1B, CBX5, CCNB2, CCNE1, CCP110, CDC20, CDC25A, CDC25B, CDCA3, CDCA8, CDK1, CDK4, CDKN1A, CDKN1B, CDKN2A, CDKN2C, CDKN3, CENPE, CENPM, CHEK1, CHEK2, CIT, CKS1B, CKS2, CNOT9, CSE1L, CTCF, CTPS1, DCK, DCLRE1B, DCTPP1, DDX39A, DEK, DEPDC1, DIAPH3, DLGAP5, DNMT1, DONSON, DSCC1, DUT, E2F8, EED, EIF2S1, ESPL1, EXOSC8, EZH2, FASTKD4, GINS1, GINS3, GINS4, GSPT1, H2AX, H2AZ1, HELLS, HMGA1, HMGB2, HMGB3, HMMR, HNRNPD, HUS1, ILF3, ING3, IPO7, JPT1, KIF18B, KIF22, KIF2C, KIF4A, KPNA2, LBR, LIG1, LMNB1, LUC7L3, LYAR, MAD2L1, MCM2, MCM3, MCM4, MCM5, MCM6, MCM7, MELK, MKI67, MLH1, MMS22L, MRE11, MSH2, MTHFD2, MXD3, MYBL2, MYC, NAA38, NAP1L1, NASP, NBN, NCAPD2, NME1, NOLC1, NOP56, NUDT21, NUP107, NUP153, NUP205, ORC2, ORC6, PA2G4, PAICS, PAN2, PCNA, PDS5B, PHF5A, PLK1, PLK4, PMS2, PNN, POLA2, POLD1, POLD2, POLD3, POLE, POLE4, POP7, PPM1D, PPP1R8, PRDX4, PRIM2, PRKDC, PRPS1, PSIP1, PSMC3IP, PTTG1, RACGAP1, RAD1, RAD21, RAD50, RAD51AP1, RAD51C, RAN, RANBP1, RBBP7, RFC1, RFC2, RFC3, RNASEH2A, RPA1, RPA2, RPA3, RRM2, SHMT1, SLBP, SMC1A, SMC3, SMC4, SMC6, SNRPB, SPAG5, SPC24, SPC25, SRSF1, SRSF2, SSRP1, STAG1, STMN1, SUV39H1, SYNCRIP, TACC3, TCF19, TFRC, TIMELESS, TIPIN, TK1, TMPO, TOP2A, TP53, TRA2B, TRIP13, TUBB, TUBG1, UBE2S, UBE2T, UBR7, UNG, USP1, WDR90, WEE1, XPO1, XRCC6, ZW10

Column: DataSheet_2.xlsx-sheet1-Splicesome
Caption: Click here for additional data file
Genes (126): ACIN1, ALYREF, AQR, BCAS2, BUD31, CCDC12, CDC40, CDC5L, CHERP, CRNKL1, CTNNBL1, CWC15, DDX23, DDX39B, DDX42, DDX46, DDX5, DHX15, DHX16, DHX38, DHX8, EFTUD2, EIF4A3, HNRNPA1, HNRNPA1L2, HNRNPA3, HNRNPC, HNRNPK, HNRNPM, HNRNPU, HSPA1A, HSPA1B, HSPA1L, HSPA2, HSPA6, HSPA8, ISY1, LSM2, LSM3, LSM4, LSM5, LSM6, LSM7, MAGOH, MAGOHB, NAA38, NCBP1, NCBP2, PCBP1, PHF5A, PLRG1, PPIE, PPIH, PPIL1, PQBP1, PRPF18, PRPF19, PRPF3, PRPF31, PRPF38A, PRPF38B, PRPF4, PRPF40A, PRPF40B, PRPF6, PRPF8, PUF60, RBM17, RBM22, RBM25, RBM8A, RBMX, SART1, SF3A1, SF3A2, SF3A3, SF3B1, SF3B2, SF3B3, SF3B4, SF3B5, SF3B6, SLU7, SMNDC1, SNRNP200, SNRNP27, SNRNP40, SNRNP70, SNRPA, SNRPA1, SNRPB, SNRPB2, SNRPC, SNRPD1, SNRPD2, SNRPD3, SNRPE, SNRPF, SNRPG, SNU13, SNW1, SRSF1, SRSF10, SRSF2, SRSF3, SRSF4, SRSF5, SRSF6, SRSF7, SRSF8, SRSF9, SYF2, TCERG1, THOC1, THOC2, THOC3, TRA2A, TRA2B, TXNL4A, U2AF1, U2AF2, U2SURP, USP39, WBP11, XAB2, ZMAT2

Column: DataSheet_2.xlsx-sheet1-Transcription
Caption: Click here for additional data file
Genes (197): ALYREF, BRF1, BRF2, CAVIN1, CBX3, CCNH, CCNT1, CCNT2, CDC40, CDK7, CDK9, CLP1, CPSF1, CPSF2, CPSF3, CPSF7, CSTF1, CSTF2, CSTF3, CTDP1, DHX38, EHMT2, ELL, ELOA, ELOB, ELOC, ERCC2, ERCC3, ERCC6, GTF2A1, GTF2A2, GTF2B, GTF2E1, GTF2E2, GTF2F1, GTF2F2, GTF2H1, GTF2H2, GTF2H3, GTF2H4, GTF3C2, GTF3C3, GTF3C4, GTF3C5, H2AC14, H2AC18, H2AC19, H2AC20, H2AC4, H2AC6, H2AC7, H2AC8, H2AX, H2AZ1, H2BC1, H2BC11, H2BC12, H2BC13, H2BC14, H2BC15, H2BC17, H2BC21, H2BC26, H2BC3, H2BC5, H2BC9, H3-3A, H3-3B, H3C1, H3C10, H3C11, H3C12, H3C13, H3C14, H3C15, H3C2, H3C3, H3C4, H3C6, H3C7, H3C8, H4C1, H4C11, H4C12, H4C13, H4C14, H4C15, H4C16, H4C2, H4C3, H4C4, H4C5, H4C6, H4C8, H4C9, KAT2B, LSM10, LSM11, LZTS1, MAGOH, MAPK3, MBD2, MNAT1, MTERF1, NCBP1, NCBP2, NELFA, NELFB, NELFCD, NELFE, NFIB, NFX1, NUDT21, PABPN1, PAPOLA, PCF11, POLR1A, POLR1B, POLR1C, POLR1D, POLR2A, POLR2B, POLR2C, POLR2D, POLR2E, POLR2F, POLR2G, POLR2H, POLR2I, POLR2J, POLR2K, POLR2L, POLR3A, POLR3B, POLR3C, POLR3D, POLR3E, POLR3F, POLR3GL, POLR3H, POLR3K, POLRMT, POU2F1, RBM8A, RNGTT, RNMT, RNPS1, RRN3, SLBP, SNAPC1, SNAPC2, SNAPC3, SNAPC4, SNAPC5, SNRPB, SNRPD3, SNRPE, SNRPF, SNRPG, SRRM1, SRSF1, SRSF11, SRSF2, SRSF3, SRSF4, SRSF5, SRSF6, SRSF7, SRSF9, SSB, SSRP1, SUPT16H, SUPT4H1, SUPT5H, TAF1, TAF10, TAF11, TAF12, TAF13, TAF1A, TAF1B, TAF1C, TAF4, TAF4B, TAF5, TAF6, TAF9, TBP, TCEA1, TFAM, TFB2M, U2AF1, U2AF2, UBTF, UPF3B, ZNF143, ZNF473

Column: DataSheet_2.xlsx-sheet1-Mitotic_spindle
Caption: Click here for additional data file
Genes (197): ABI1, ABL1, ABR, ACTN4, AKAP13, ALMS1, ALS2, ANLN, APC, ARAP3, ARF6, ARFGEF1, ARFIP2, ARHGAP10, ARHGAP27, ARHGAP29, ARHGAP4, ARHGAP5, ARHGDIA, ARHGEF11, ARHGEF12, ARHGEF2, ARHGEF3, ARHGEF7, ARL8A, ATG4B, AURKA, BCAR1, BCL2L11, BCR, BIN1, BIRC5, BRCA2, BUB1, CAPZB, CCDC88A, CCNB2, CD2AP, CDC27, CDC42, CDC42BPA, CDC42EP1, CDC42EP2, CDC42EP4, CDK1, CDK5RAP2, CENPE, CENPF, CEP192, CEP250, CEP57, CEP72, CKAP5, CLASP1, CLIP1, CLIP2, CNTRL, CNTROB, CPAP, CSNK1D, CTTN, CYTH2, DLG1, DLGAP5, DOCK2, DOCK4, DST, DYNC1H1, DYNLL2, ECT2, EPB41, EPB41L2, ESPL1, EZR, FARP1, FBXO5, FGD4, FGD6, FLNA, FLNB, FSCN1, GEMIN4, GSN, HDAC6, HOOK3, INCENP, ITSN1, KATNA1, KATNB1, KIF11, KIF15, KIF1B, KIF20B, KIF22, KIF23, KIF2C, KIF3B, KIF3C, KIF4A, KIF5B, KIFAP3, KLC1, KNTC1, KPTN, LATS1, LLGL1, LMNB1, LRPPRC, MAP1S, MAP3K11, MAPRE1, MARCKS, MARK4, MID1, MID1IP1, MYH10, MYH9, MYO1E, MYO9B, NCK1, NCK2, NDC80, NEDD9, NEK2, NET1, NF1, NIN, NOTCH2, NUMA1, NUSAP1, OPHN1, PAFAH1B1, PALLD, PCGF5, PCM1, PCNT, PDLIM5, PIF1, PKD2, PLEKHG2, PLK1, PPP4R2, PRC1, PREX1, PXN, RAB3GAP1, RABGAP1, RACGAP1, RALBP1, RANBP9, RAPGEF5, RAPGEF6, RASA1, RASA2, RASAL2, RFC1, RHOF, RHOT2, RICTOR, ROCK1, SAC3D1, SASS6, SHROOM1, SHROOM2, SMC1A, SMC3, SMC4, SORBS2, SOS1, SPTAN1, SPTBN1, SSH2, STAU1, STK38L, SUN2, SYNPO, TAOK2, TBCD, TIAM1, TLK1, TOP2A, TPX2, TRIO, TSC1, TTK, TUBA4A, TUBD1, TUBGCP2, TUBGCP3, TUBGCP5, TUBGCP6, UXT, VCL, WASF1, WASF2, WASL, YWHAE

Column: DataSheet_2.xlsx-sheet1-Double_strand_break_repair
Caption: Click here for additional data file
Genes (22): ATM, BRCA1, BRCA2, BRIP1, H2AX, LIG1, LIG4, MDC1, MRE11, NBN, PRKDC, RAD50, RAD51, RAD52, RPA1, RPA2, RPA3, TDP1, TP53BP1, XRCC4, XRCC5, XRCC6

Column: DataSheet_2.xlsx-sheet1-G2M_checkpoint
Caption: Click here for additional data file
Genes (199): ABL1, AMD1, ARID4A, ATF5, ATRX, AURKA, AURKB, BARD1, BCL3, BIRC5, BRCA2, BUB1, BUB3, CASP8AP2, CBX1, CCNA2, CCNB2, CCND1, CCNF, CCNT1, CDC20, CDC25A, CDC25B, CDC27, CDC45, CDC6, CDC7, CDK1, CDK4, CDKN1B, CDKN2C, CDKN3, CENPA, CENPE, CENPF, CHAF1A, CHEK1, CHMP1A, CKS1B, CKS2, CTCF, CUL1, CUL3, CUL4A, CUL5, DBF4, DDX39A, DKC1, DMD, DR1, DTYMK, E2F1, E2F2, E2F3, E2F4, EFNA5, EGF, ESPL1, EWSR1, EXO1, EZH2, FANCC, FBXO5, FOXN3, G3BP1, GINS2, GSPT1, H2AX, H2AZ1, H2AZ2, H2BC12, HIF1A, HIRA, HMGA1, HMGB3, HMGN2, HMMR, HNRNPD, HNRNPU, HOXC10, HSPA8, HUS1, ILF3, INCENP, JPT1, KATNA1, KIF11, KIF15, KIF20B, KIF22, KIF23, KIF2C, KIF4A, KIF5B, KMT5A, KNL1, KPNA2, KPNB1, LBR, LIG3, LMNB1, MAD2L1, MAP3K20, MAPK14, MARCKS, MCM2, MCM3, MCM5, MCM6, MEIS1, MEIS2, MKI67, MNAT1, MT2A, MTF2, MYBL2, MYC, NASP, NDC80, NEK2, NOLC1, NOTCH2, NSD2, NUCLEOLIN, NUMA1, NUP50, NUP98, NUSAP1, ODC1, ODF2, ORC5, ORC6, PAFAH1B1, PBK, PDS5B, PLK1, PLK4, PML, POLA2, POLE, POLQ, PRC1, PRIM2, PRMT5, PRP4K, PTTG1, PURA, RACGAP1, RAD21, RAD23B, RAD54L, RASAL2, RBL1, RBM14, RPA2, RPS6KA5, SAP30, SFPQ, SLC12A2, SLC38A1, SLC7A1, SLC7A5, SMAD3, SMARCC1, SMC1A, SMC2, SMC4, SNRPD1, SQLE, SRSF1, SRSF10, SRSF2, SS18, STAG1, STIL, STMN1, SUV39H1, SYNCRIP, TACC3, TENT4A, TFDP1, TGFB1, TLE3, TMPO, TNPO2, TOP1, TOP2A, TPX2, TRA2B, TRAIP, TROAP, TTK, UBE2C, UBE2S, UCK2, UPF1, WRN, XPO1, YTHDC1

Column: DataSheet_2.xlsx-sheet1-Cell_Cycle_activated
Caption: Click here for additional data file
Genes (9): CCND1, CCND2, CCND3, CCNE1, CDK2, CDK4, CDK6, E2F1, E2F3

Column: DataSheet_2.xlsx-sheet1-Cell_Cycle_repressed
Caption: Click here for additional data file
Genes (6): CDKN1A, CDKN1B, CDKN2A, CDKN2B, CDKN2C, RB1

Column: DataSheet_3.xlsx-Sheet1-GOBP_CELL_CYCLE
Caption: Click here for additional data file
Genes (1813): AAAS, AATF, ABCB1, ABL1, ABRAXAS1, ABRAXAS2, ACTB, ACTR1A, ACTR2, ACTR3, ACTR8, ACVR1, ACVR1B, ADAM10, ADAM17, ADAMTS1, ADARB1, AFAP1L2, AGO4, AHCTF1, AHR, AICDA, AIF1, AJUBA, AKAP8, AKAP8L, AKAP9, AKT1, AKT2, ALKBH4, ALMS1, ALOX15B, ANAPC1, ANAPC10, ANAPC11, ANAPC13, ANAPC15, ANAPC16, ANAPC2, ANAPC4, ANAPC5, ANAPC7, ANGEL2, ANK3, ANKK1, ANKLE2, ANKRD17, ANKRD31, ANKRD53, ANLN, ANXA1, ANXA11, APAF1, APBB1, APBB2, APC, APEX1, APEX2, APP, APPL1, APPL2, ARAP1, ARF1, ARF6, ARHGEF10, ARHGEF2, ARID3A, ARL2, ARL3, ARL8A, ARL8B, ARPP19, ASAH2, ASCL1, ASNS, ASPM, ASZ1, ATAD5, ATF2, ATF5, ATM, ATP2B4, ATR, ATRIP, ATRX, AUNIP, AURKA, AURKAIP1, AURKB, AURKC, AVEN, AVPI1, AXIN2, AZI2, BABAM1, BABAM2, BACH1, BAG6, BAK1, BANF1, BANP, BAP1, BARD1, BAX, BBS4, BCAT1, BCCIP, BCL2, BCL2L1, BCL2L11, BCL6, BECN1, BEX2, BID, BIN1, BIN3, BIRC2, BIRC3, BIRC5, BIRC6, BIRC7, BLCAP, BLM, BMAL1, BMI1, BMP2, BMP4, BMP7, BOD1, BOD1L2, BOLL, BOP1, BORA, BRCA1, BRCA2, BRCC3, BRD4, BRD7, BRDT, BRINP1, BRINP2, BRINP3, BRIP1, BRME1, BRSK1, BRSK2, BTBD18, BTC, BTG1, BTG2, BTG3, BTG4, BTRC, BUB1, BUB1B, BUB3, C10orf90, C14orf39, C1orf146, C2CD3, C6orf89, CAB39, CAB39L, CABLES1, CABLES2, CACUL1, CALM1, CALM2, CALM3, CALR, CAMK1, CAMK2A, CAMK2N1, CAPN3, CARM1, CASP2, CASP3, CASP8AP2, CATSPERZ, CAV2, CBX3, CBX5, CCAR1, CCAR2, CCDC124, CCDC57, CCDC61, CCDC69, CCDC8, CCL2, CCN2, CCNA1, CCNA2, CCNB1, CCNB1IP1, CCNB2, CCNB3, CCNC, CCND1, CCND2, CCND3, CCNDBP1, CCNE1, CCNE2, CCNF, CCNG1, CCNG2, CCNH, CCNI, CCNI2, CCNJ, CCNJL, CCNK, CCNL1, CCNL2, CCNO, CCNP, CCNQ, CCNT1, CCNT2, CCNY, CCNYL1, CCP110, CCPG1, CCSAP, CD28, CD2AP, CDC123, CDC14A, CDC14B, CDC14C, CDC16, CDC20, CDC23, CDC25A, CDC25B, CDC25C, CDC26, CDC27, CDC34, CDC37, CDC42, CDC45, CDC5L, CDC6, CDC7, CDC73, CDCA2, CDCA3, CDCA5, CDCA8, CDH13, CDK1, CDK10, CDK11A, CDK11B, CDK12, CDK13, CDK14, CDK15, CDK16, CDK17, CDK18, CDK19, CDK2, CDK20, CDK2AP1, CDK2AP2, CDK3, CDK4, CDK5, CDK5R1, CDK5R2, CDK5RAP1, CDK5RAP2, CDK5RAP3, CDK6, CDK7, CDK8, CDK9, CDKL1, CDKL2, CDKL3, CDKL4, CDKL5, CDKN1A, CDKN1B, CDKN1C, CDKN2A, CDKN2B, CDKN2C, CDKN2D, CDKN3, CDT1, CEBPA, CECR2, CENATAC, CENPA, CENPC, CENPE, CENPF, CENPH, CENPK, CENPQ, CENPS, CENPT, CENPV, CENPW, CENPX, CEP120, CEP126, CEP131, CEP135, CEP152, CEP164, CEP192, CEP250, CEP290, CEP295, CEP295NL, CEP41, CEP43, CEP44, CEP55, CEP57, CEP63, CEP68, CEP70, CEP72, CEP76, CEP78, CEP85, CEP97, CETN1, CETN2, CETN3, CFL1, CGREF1, CGRRF1, CHAF1A, CHAF1B, CHAMP1, CHD3, CHEK1, CHEK2, CHFR, CHMP1A, CHMP1B, CHMP2A, CHMP2B, CHMP3, CHMP4A, CHMP4B, CHMP4C, CHMP5, CHMP6, CHMP7, CHORDC1, CHTF18, CHTF8, CIB1, CINP, CIT, CITED2, CKAP2, CKAP5, CKS1B, CKS2, CLASP1, CLASP2, CLIC1, CLIP1, CLOCK, CLSPN, CLTA, CLTC, CLTCL1, CNEP1R1, CNOT1, CNOT10, CNOT11, CNOT12, CNOT2, CNOT3, CNOT4, CNOT6, CNOT6L, CNOT7, CNOT8, CNOT9, CNPPD1, CNTD1, CNTLN, CNTRL, CNTROB, COPS5, CORT, CPAP, CRADD, CREBL2, CRLF3, CRNN, CROCC, CRY1, CSNK1A1, CSNK1D, CSNK1E, CSNK2A1, CSNK2A2, CSPP1, CTBP1, CTC1, CTCF, CTCFL, CTDNEP1, CTDP1, CTDSP2, CTDSPL, CTNNB1, CUL1, CUL2, CUL3, CUL4A, CUL4B, CUL5, CUL7, CUL9, CUZD1, CXCL8, CXCR5, CYLD, CYP1A1, CYP26B1, CYP27B1, DAB2IP, DACH1, DACT1, DAPK3, DBF4, DBF4B, DCDC1, DCLRE1A, DCLRE1B, DCTN1, DCTN2, DCTN3, DCTN6, DCUN1D3, DDB1, DDIAS, DDIT3, DDRGK1, DDX11, DDX39B, DDX3X, DDX4, DEUP1, DHCR24, DHFR, DIRAS3, DIS3L2, DLG1, DLGAP5, DMC1, DMRT1, DMTF1, DNA2, DNM2, DNMT3A, DNMT3L, DONSON, DOT1L, DRD2, DRD3, DRG1, DSCC1, DSN1, DTL, DUSP1, DUSP3, DUX4, DYNC1H1, DYNC1I2, DYNC1LI1, DYNLL1, DYNLT1, DYNLT3, DYRK3, E2F1, E2F2, E2F3, E2F4, E2F5, E2F6, E2F7, E2F8, E4F1, ECRG4, ECT2, EDN1, EDN3, EED, EFHC1, EFHC2, EGF, EGFR, EHMT1, EHMT2, EID1, EIF2AK4, EIF4E, EIF4EBP1, EIF4G1, EIF4G2, EMD, EME1, EME2, EML1, EML3, EML4, ENSA, ENTR1, EP300, EPB41, EPB41L2, EPC1, EPGN, EPS8, ERCC1, ERCC2, ERCC3, ERCC4, ERCC6, ERCC6L, EREG, ERH, ERN1, ERN2, ESCO1, ESCO2, ESPL1, ESRRB, ESX1, ETAA1, EVI2B, EVI5, EXD1, EXO1, EZH2, EZR, FAM107A, FAM32A, FAM9A, FAM9B, FAM9C, FANCA, FANCD2, FANCI, FANCM, FAP, FASTKD4, FBXL12, FBXL15, FBXL17, FBXL22, FBXL3, FBXL6, FBXL7, FBXL8, FBXO31, FBXO4, FBXO43, FBXO5, FBXO6, FBXO7, FBXW11, FBXW5, FBXW7, FEM1B, FEN1, FES, FGF10, FGF8, FGFR2, FHL1, FIGN, FIGNL1, FKBP6, FLCN, FLNA, FMN2, FOSL1, FOXA1, FOXC1, FOXE3, FOXG1, FOXM1, FOXN3, FOXO4, FSD1, FYRD1, FZD3, FZD9, FZR1, GADD45A, GADD45B, GADD45G, GADD45GIP1, GAK, GAS1, GAS2, GAS2L1, GATA3, GATA6, GBF1, GEM, GEN1, GFI1, GFI1B, GINS1, GINS3, GIPC1, GIT1, GJA1, GJC2, GLI1, GML, GMNC, GMNN, GNAI1, GNAI2, GNAI3, GOLGA2, GOLGA8A, GOLGA8B, GPER1, GPNMB, GPR132, GPR15LG, GPR3, GPSM2, GRK5, GSPT1, GSPT2, GTF2H1, GTPBP4, GTSE1, H1-8, H2AX, HACE1, HASPIN, HAUS1, HAUS2, HAUS3, HAUS4, HAUS5, HAUS6, HAUS7, HAUS8, HBP1, HCFC1, HDAC3, HDAC8, HECA, HECW2, HELLS, HEPACAM, HEPACAM2, HERC5, HES1, HEXIM1, HEXIM2, HFM1, HGF, HHEX, HINFP, HIPK2, HJURP, HLA-G, HMCN1, HMG20B, HMGA2, HMGN5, HMMR, HNRNPU, HORMAD1, HORMAD2, HOXA13, HPGD, HRAS, HSF1, HSF2BP, HSP90AA1, HSP90AB1, HSPA1A, HSPA1B, HSPA2, HSPA8, HTRA2, HTT, HUS1, HUS1B, HYAL1, ID2, ID3, IFFO1, IFNG, IFNW1, IGF1, IGF2, IHO1, IK, IKZF1, IL10, IL12A, IL12B, IL1A, IL1B, INCA1, INCENP, ING1, ING2, ING4, INHA, INHBA, INO80, INS, INSC, INSM1, INSM2, INSR, INTS13, INTS3, INTS7, IPO5, IPO7, IQGAP1, IQGAP3, IRF1, IRF6, IST1, ITGB1, ITGB3BP, JADE1, JMY, JTB, JUN, JUNB, JUND, KANK2, KASH5, KAT2A, KAT2B, KATNA1, KATNB1, KCNA5, KCNH5, KCTD11, KDM8, KHDRBS1, KIAA0753, KIAA1614, KIF11, KIF13A, KIF14, KIF15, KIF18A, KIF18B, KIF20A, KIF20B, KIF22, KIF23, KIF25, KIF2A, KIF2B, KIF2C, KIF3A, KIF3B, KIF4A, KIF4B, KIFC1, KIFC2, KIZ, KLF11, KLF4, KLHDC3, KLHDC8B, KLHL13, KLHL18, KLHL21, KLHL22, KLHL42, KLHL9, KLK10, KLLN, KMT2E, KMT5A, KNL1, KNSTRN, KNTC1, KPNB1, KRT18, L3MBTL1, L3MBTL2, LAMTOR1, LAMTOR2, LAMTOR3, LAMTOR4, LAMTOR5, LATS1, LATS2, LCMT1, LEP, LGMN, LIF, LIG1, LIG3, LIG4, LILRB1, LIMK2, LIN37, LIN52, LIN54, LIN9, LLGL1, LLGL2, LMLN, LMNA, LPIN1, LRP5, LRP6, LRRCC1, LSM10, LSM11, LSM14A, LZTS1, LZTS2, M1AP, MACROH2A1, MAD1L1, MAD2L1, MAD2L1BP, MAD2L2, MADD, MAEA, MAEL, MAGI2, MAJIN, MAP10, MAP2K1, MAP2K6, MAP3K11, MAP3K20, MAP3K8, MAP4, MAP9, MAPK1, MAPK12, MAPK13, MAPK14, MAPK15, MAPK3, MAPK4, MAPK6, MAPK7, MAPRE1, MAPRE2, MAPRE3, MARF1, MARK4, MARVELD1, MASTL, MAU2, MAX, MCIDAS, MCM10, MCM2, MCM3, MCM4, MCM5, MCM6, MCM7, MCM8, MCMBP, MCMDC2, MCPH1, MCTS1, MDC1, MDM2, MDM4, MECOM, MECP2, MED1, MED25, MEI1, MEI4, MEIKIN, MEIOB, MEIOC, MEIOSIN, MEIS2, MELK, MEN1, MEPCE, METTL3, MGA, MICAL3, MIF, MIIP, MIS12, MIS18A, MIS18BP1, MISP, MITD1, MKI67, MLF1, MLH1, MLH3, MLST8, MLXIPL, MN1, MNAT1, MND1, MNS1, MNT, MOK, MOS, MOV10L1, MPLKIP, MRE11, MRGPRX2, MRNIP, MRPL41, MS4A3, MSH2, MSH3, MSH4, MSH5, MSH6, MSX1, MTA3, MTBP, MTOR, MUC1, MUS81, MX2, MYB, MYBBP1A, MYBL1, MYBL2, MYC, MYH10, MYH9, MYO16, MYO19, MYOCD, MYOG, MZT1, NAA10, NAA50, NABP1, NABP2, NACC2, NAE1, NANOGP8, NANOS2, NANOS3, NASP, NAT10, NBN, NCAPD2, NCAPD3, NCAPG, NCAPG2, NCAPH, NCAPH2, NCOR1, NDC1, NDC80, NDE1, NDEL1, NEDD1, NEDD9, NEK1, NEK10, NEK11, NEK2, NEK3, NEK4, NEK6, NEK7, NEK9, NES, NEUROD1, NEUROG1, NF2, NHERF1, NIN, NINL, NIPBL, NKX3-1, NLE1, NLRP2B, NLRP5, NME6, NOLC1, NOP53, NOTCH1, NOTCH2, NOX5, NPAT, NPM1, NPM2, NPPC, NPR2, NR2E1, NR2F2, NR3C1, NR4A1, NSFL1C, NSL1, NSMCE2, NSUN2, NTMT1, NUBP1, NUDC, NUDT15, NUDT16, NUDT6, NUF2, NUGGC, NUMA1, NUP214, NUP37, NUP43, NUP62, NUP88, NUPR1, NUPR2, NUSAP1, OBSL1, ODF2, OFD1, OIP5, OOEP, OPN1LW, OPN1MW, OPN1MW2, OPTN, OR1A2, OR2A4, ORC1, ORC2, ORC3, ORC4, ORC5, ORC6, OSGIN2, OVOL1, P3H4, PABIR1, PAF1, PAFAH1B1, PAGR1, PAK4, PARD3, PARD3B, PARD6A, PARD6B, PARD6G, PARP3, PAXIP1, PBK, PBRM1, PBX1, PCBP4, PCGF2, PCGF6, PCID2, PCLAF, PCM1, PCNA, PCNP, PCNT, PDCD2L, PDCD4, PDCD6IP, PDE3A, PDGFB, PDGFRB, PDIK1L, PDS5A, PDS5B, PDXP, PELO, PER2, PES1, PGGT1B, PHACTR4, PHB2, PHC1, PHC3, PHF13, PHF8, PHGDH, PHIP, PHLDA1, PHOX2B, PIAS1, PIBF1, PIDD1, PIK3C3, PIK3R4, PIM1, PIM2, PIM3, PIMREG, PIN1, PINX1, PIWIL1, PIWIL2, PIWIL3, PIWIL4, PKD1, PKD2, PKHD1, PKIA, PKMYT1, PKN2, PKP4, PLAAT3, PLAGL1, PLCB1, PLD6, PLK1, PLK2, PLK3, PLK4, PLK5, PLPP2, PLRG1, PLSCR1, PMF1, PML, PNPT1, POC1B, POC5, POGZ, POLA1, POLA2, POLD1, POLD2, POLD3, POLD4, POLDIP2, POLE, POLE2, POLE3, POLE4, POU4F1, PPAT, PPM1A, PPM1D, PPM1G, PPME1, PPP1CA, PPP1CB, PPP1CC, PPP1R10, PPP1R12A, PPP1R12B, PPP1R13B, PPP1R15A, PPP1R1C, PPP1R9B, PPP2CA, PPP2R1A, PPP2R2A, PPP2R2D, PPP2R3B, PPP2R5B, PPP3CA, PPP5C, PPP6C, PRC1, PRCC, PRDM11, PRDM5, PRDM7, PRDM9, PRIM1, PRIM2, PRKAA1, PRKAA2, PRKAB1, PRKAB2, PRKACA, PRKACB, PRKAG1, PRKAG2, PRKAG3, PRKAR1A, PRKAR2B, PRKCA, PRKCB, PRKCD, PRKCE, PRKDC, PRMT1, PRMT2, PRMT5, PRNP, PROX1, PRPF19, PRPF40A, PRR11, PRR5, PSMA1, PSMA2, PSMA3, PSMA4, PSMA5, PSMA6, PSMA7, PSMA8, PSMB1, PSMB10, PSMB11, PSMB2, PSMB3, PSMB4, PSMB5, PSMB6, PSMB7, PSMB8, PSMB9, PSMC1, PSMC2, PSMC3, PSMC3IP, PSMC4, PSMC5, PSMC6, PSMD1, PSMD10, PSMD11, PSMD12, PSMD13, PSMD14, PSMD2, PSMD3, PSMD4, PSMD5, PSMD6, PSMD7, PSMD8, PSMD9, PSME1, PSME2, PSME3, PSME4, PSMF1, PSMG2, PSRC1, PTCH1, PTEN, PTK6, PTP4A1, PTPA, PTPN11, PTPN3, PTPN6, PTPRC, PTPRK, PTTG1, PTTG2, PUM1, PYHIN1, RAB11A, RAB11FIP3, RAB11FIP4, RAB35, RAB6C, RABGAP1, RACGAP1, RACK1, RAD1, RAD17, RAD21, RAD21L1, RAD23A, RAD50, RAD51, RAD51AP1, RAD51B, RAD51C, RAD51D, RAD54B, RAD54L, RAD9A, RAD9B, RAE1, RALA, RALB, RAN, RANBP1, RARA, RASA1, RASSF1, RASSF2, RASSF4, RB1, RB1CC1, RBBP4, RBBP7, RBBP8, RBL1, RBL2, RBM14, RBM38, RBM7, RBX1, RCBTB1, RCC1, RCC2, RDX, REC114, REC8, RECQL5, REEP3, REEP4, RFC1, RFC2, RFC3, RFC4, RFC5, RFPL1, RFWD3, RGCC, RGS14, RGS2, RHEB, RHNO1, RHOA, RHOB, RHOC, RIF1, RING1, RINT1, RIOK2, RMDN1, RMI1, RMI2, RNF112, RNF167, RNF2, RNF212, RNF212B, RNF4, RNF8, ROCK1, ROCK2, ROPN1B, RPA1, RPA2, RPA3, RPA4, RPL23, RPL24, RPL26, RPRD1B, RPRM, RPS15A, RPS27L, RPS3, RPS6, RPS6KA1, RPS6KA2, RPS6KA3, RPS6KB1, RPTOR, RRAGA, RRAGB, RRAGC, RRAGD, RRM1, RRM2, RRP8, RRS1, RSPH1, RTEL1, RTF2, RTKN, RTTN, RUNX3, RUVBL1, RXFP3, RYBP, SAC3D1, SACK1D, SAPCD2, SASS6, SAXO6, SBDS, SCAND3, SCRIB, SDCBP, SDCCAG8, SDE2, SEH1L, SENP2, SENP5, SENP6, SEPTIN1, SEPTIN10, SEPTIN11, SEPTIN12, SEPTIN14, SEPTIN2, SEPTIN3, SEPTIN4, SEPTIN5, SEPTIN6, SEPTIN7, SEPTIN8, SEPTIN9, SERTAD1, SETD2, SETDB2, SETMAR, SFI1, SFN, SFPQ, SFRP1, SGO1, SGO2, SGSM3, SH2B1, SH3GLB1, SHCBP1L, SHOC1, SIAH1, SIAH2, SIK1, SIN3A, SIPA1, SIRT1, SIRT2, SIRT7, SIX3, SKA1, SKA2, SKA3, SKIL, SKP1, SKP2, SLC16A1, SLC25A33, SLC26A8, SLC2A8, SLC38A9, SLC39A5, SLC6A4, SLF1, SLF2, SLFN11, SLX4, SMAD3, SMARCAD1, SMARCB1, SMARCD3, SMC1A, SMC1B, SMC2, SMC3, SMC4, SMC5, SMIM22, SMOC2, SMPD3, SND1, SNX18, SNX33, SNX9, SON, SOX11, SOX15, SOX2, SOX4, SOX9, SPAG5, SPAG8, SPAST, SPATA22, SPC24, SPC25, SPDL1, SPDYA, SPDYC, SPECC1L, SPHK1, SPICE1, SPIN1, SPIN2A, SPIN2B, SPIRE1, SPIRE2, SPO11, SPOUT1, SPRY1, SPRY2, SPTBN1, SRA1, SRC, SRPK2, SRSF5, SSNA1, SSTR5, SSX2IP, STAG1, STAG2, STAG3, STAMBP, STARD9, STAT3, STAT5B, STEAP3, STIL, STK10, STK11, STK33, STK35, STMN1, STOX1, STRA8, STRADA, STRADB, STXBP4, SUGT1, SUN1, SUN2, SUSD2, SUV39H1, SUV39H2, SUZ12, SVIL, SYCE1, SYCE1L, SYCE2, SYCE3, SYCP1, SYCP2, SYCP2L, SYCP3, SYF2, TACC1, TACC2, TACC3, TADA3, TAF1, TAF10, TAF1L, TAF2, TAF6, TAL1, TAOK1, TAOK2, TAOK3, TARDBP, TAS1R2, TAS2R13, TASOR, TBCD, TBCE, TBX3, TCF7L2, TCIM, TDRD1, TDRD12, TDRD9, TDRKH, TENT4A, TENT4B, TERB1, TERB2, TERF1, TERF2, TERT, TET2, TEX11, TEX12, TEX14, TEX15, TEX19, TFAP4, TFDP1, TFDP2, TFDP3, TGFA, TGFB1, TGFB2, TGFBR1, TGM1, THAP1, THAP5, THBS1, THOC1, THOC5, TICRR, TIMELESS, TIMP2, TIPIN, TIPRL, TLE6, TLK1, TLK2, TM4SF5, TMEM14B, TMEM250, TMEM67, TMEM8B, TMOD3, TMPRSS11A, TNF, TNFAIP3, TNKS, TOGARAM1, TOGARAM2, TOM1L1, TOM1L2, TOP2A, TOP2B, TOP3A, TOP6BL, TOPAZ1, TOPBP1, TP53, TP53BP1, TP53BP2, TP53I13, TP53INP1, TP73, TPD52L1, TPPP, TPR, TPRA1, TPX2, TRAPPC12, TREX1, TRIAP1, TRIM21, TRIM32, TRIM35, TRIM36, TRIM37, TRIM39, TRIM71, TRIOBP, TRIP13, TRNP1, TSC1, TSC2, TSG101, TSPYL2, TTBK1, TTC19, TTC28, TTK, TTL, TTLL12, TTN, TTYH1, TUBA1A, TUBA1B, TUBA1C, TUBA3C, TUBA3D, TUBA3E, TUBA4A, TUBA4B, TUBA8, TUBAL3, TUBB, TUBB1, TUBB2A, TUBB2B, TUBB3, TUBB4A, TUBB4B, TUBB6, TUBB8, TUBB8B, TUBD1, TUBE1, TUBG1, TUBG2, TUBGCP2, TUBGCP3, TUBGCP4, TUBGCP5, TUBGCP6, TUSC2, TXLNG, TXNIP, TXNL4A, TXNL4B, TYMS, UBA3, UBB, UBD, UBE2B, UBE2C, UBE2D1, UBE2E1, UBE2E2, UBE2I, UBE2L3, UBE2S, UBR2, UBXN2B, UHMK1, UHRF1, UHRF2, UIMC1, UNC119, UPF1, URGCP, USH1C, USP16, USP17L2, USP19, USP2, USP22, USP26, USP28, USP29, USP3, USP33, USP37, USP39, USP44, USP47, USP51, USP8, USP9X, UTP14C, UVRAG, UXT, VASH1, VCP, VCPIP1, VPS4A, VPS4B, VRK1, WAC, WAPL, WASHC5, WASL, WBP2NL, WDHD1, WDR12, WDR6, WDR62, WDR76, WEE1, WEE2, WHAMM, WIZ, WNT10B, WNT4, WNT5A, WRAP73, WTAP, XIAP, XPC, XRCC2, XRCC3, YAF2, YEATS4, YTHDC2, YTHDF2, YWHAE, YWHAG, YY1AP1, ZBED3, ZBED6, ZBTB17, ZBTB49, ZC3HC1, ZCWPW1, ZFHX3, ZFP36L1, ZFP36L2, ZFP42, ZFYVE19, ZFYVE26, ZMPSTE24, ZMYND11, ZNF16, ZNF207, ZNF268, ZNF318, ZNF324, ZNF385A, ZNF503, ZNF655, ZNF703, ZNF830, ZNRD2, ZPR1, ZW10, ZWILCH, ZWINT
